Source: Rummagene, which extracts columns of genes from supplementary tables. Genes are given as human symbols even where the study used another organism, and not in the table's order.

Genes (496): EIF3M TCF7L2 SPATS2L RAPGEF1 AURKA STK33 FER DENND1A SPATA18 ATXN2L NBPF14 RCC1 ENO1 TOX2 SLC25A19 ACADM N4BP2 TRO ZACN RHBDF1 PCNP CTIF TFDP2 NBPF10 EPHB4 MCOLN2 CA13 TIMMDC1 EFCAB13 ERICH1 IRF5 MAP3K7CL COA1 ABHD14A FAM24B EML3 UBL7 CASP10 PRSS16 SIRT3 ELK4 ACP5 UNC5CL SPAG6 PPHLN1 CCNC PUS7L CEP250 SRR TPTE2 ACTMAP RGS12 GRIPAP1 RWDD3 DGKZ SH3BP5L DOCK8 IFTAP PRR13 BACH1 MAP2K3 FAM151B LGALS8 CPT1B NOC4L PPIL3 DENND6B FBXL5 MAX TPM4 C2orf92 PCNX2 PTK2B MACC1 ZNF506 C9orf85 PPP2R5C PABPC1L TTC23 CTSC SKA3 ACSS2 METTL23 GPRASP3 ZNF273 DIS3L2 C1QTNF6 IFI27 WDR27 ZNF254 PIGN PLD3 METTL27 CHRNB1 TMC8 ATP6V0E2 NIPA1 TRAF3IP3 CLEC17A CD160 FANCA DPAGT1 RAD9B UBE2I LZTR1 NENF GIPC2 HNRNPDL ZGRF1 DICER1 HPS5 TTC38 UBE2D2 PPP1R12B MLF2 TRPM2 ITGA10 TMEM218 ZNG1A MTO1 NUDT7 IKZF4 WASHC2A LRRC37B ARPC2 ADPGK AFMID DENND10 KRABD4 LCOR DMD TBC1D5 MBP GOLT1B CPNE1 EXO1 TYMP ZNF621 IL9R ST6GAL1 SLAMF1 MKNK2 SCARF2 RDM1 ARV1 TMEM91 PTPRO TLR4 MBNL1 CCDC134 THEM4 ANK1 ARB2A NASP AGBL2 SORBS1 NPIPB5 PRKAR1A DHCR24 LCP1 ANKRD36 MIOS SP140 C9orf78 SP2 TESMIN GDPD5 TMC6 TSGA10 IQCK RPS3 ZDHHC20 HMSD SMARCA2 ZNF75D LGALS9 SLC12A8 NIPSNAP3B COA8 IRF3 CHMP4A GPR160 NCSTN PUS1 GGA1 SH3TC1 SLFN13 PLEKHG7 FKBP1A CFAP46 CDKL1 RHEB ARPC4-TTLL3 LRRC8D SMIM38 NEK3 SUSD1 ZNF468 TATDN3 NAP1L1 CEP57L1 LRRC37A2 FUT8 XRRA1 DMAC2 NEK11 ERC1 CDKN3 DPY19L2 UTP4 BTRC TM2D1 CAPRIN2 NAP1L4 DSE CNOT2 CD33 LOXL3 LPAR5 ZNF880 KCNAB3 ATP7A TAPT1 DZANK1 SPATA7 GTF2H1 ZEB1 ZNF558 SIRT2 ACAD8 NDUFB1 FAM228B SARS2 SLC68A1 SEMA4F CCDC120 TPK1 TUBD1 INVS MVB12A TBC1D31 ANKRD36B N4BP2L2 DHRS4L2 MACROH2A1 SLC16A6 NDE1 HSD3B7 ARVCF ICAM5 SS18 SLC25A45 MRPL55 CDPF1 GATD1 LRRC23 CEACAM21 DUSP18 AGAP4 R3HCC1L IRAK4 SDF2 EWSR1 KANK2 PELI3 PACRGL PKIG NFRKB TOM1L2 RWDD1 HPS4 KRABD5 EEF1D AIDA FAM120B DMKN LARGE1 EIF2B4 FAM194C KCTD21 MLH1 PYROXD2 ERCC1 ATP5MC2 NRG2 ZNF559 SEC23B ZFP62 HMOX2 FKTN KCTD7 TMEM14B VNN2 TMEM175 PSME3IP1 NAB1 CCND3 ACTR2 BIRC6 LIPT1 CELF1 OGG1 POMT1 METAP1 ANP32E ITGB4 SPATS2 DBT INTS11 MLLT10 CDK19 AHSA1 DPH7 INTS7 HELZ2 KLRG1 CYBC1 AK4 MEIG1 ZNF23 KLHL13 DGKI MCTP2 ZNF814 IFI44L RIDA HACE1 FAM78A NNAT MEF2C SNRPN PVR WDR25 SQOR NPM2 DAP3 PFDN5 CSNK1G1 POLR1D ACAP2 WASF1 NFYC GIGYF2 LRRFIP2 CORO1A AUP1 GINM1 TMOD4 TRPV1 TPGS2 OPN3 ZNF773 CDC42 STMN4 LYRM1 GARNL3 BIN1 UROS ADAMTS13 HYKK SLC27A5 ZNF429 SGCE IFT80 TSNAXIP1 TEX9 SPAG4 TAF1D SLC22A1 C12orf42 SPDL1 ERMP1 C6orf52 TRIM26 FGF11 NRSN2 ACOT11 ECSIT LRRFIP1 ZSCAN31 PGAP2 CD81 TASOR2 NOD1 DRAM2 SERGEF TAOK3 LEF1 ZNF875 SGCA MATR3 DTX2 SYCE1L CD226 IMMP1L CCHCR1 TBL1XR1 CAB39L TTC21A CEP57 SCAMP5 SFXN2 RTN3 MROH8 MTERF4 IFI27L1 NPL TRPC1 UBE2V1 ABCA9 AHI1 SYNGAP1 EIF4G1 SPATA20 ZNF707 ZBTB7B CANX HSF1 TNXB TMX2 PACSIN3 PHACTR4 PXK RANGAP1 MCU UBN2 RBPJ ZNF615 ATG13 CD44 TATDN1 CCDC61 PTP4A2 RNASET2 PILRB RNASEH2B SPATA6L TSTD2 ZNF718 SAXO4 LMF2 ABCB8 CNR1 ZNF600 TRABD DRC8 CAST LINS1 HARS2 ZNF585A SLC16A11 GAK LEPROTL1 WBP1 RHOT1 SPRYD3 KRABD2 ICAM3 NCALD TNFAIP2 PLGLB1 RRP12 BCAS3 ZNF266 ATP5MK MVD ASXL1 PLK1 FAM90A1 ST3GAL3 SLC37A3 ARMC10 ZNF195 NEDD1 ZBTB1 CD53 TROAP L3MBTL1 DTYMK MAP2K2 RARA OXR1 POLL NEDD9 CDC42SE2 WDR45 CKAP5 NEK6 ELMOD3 DNAJC24 BUD23 PARPBP ITSN2 BTBD19 DAG1 CPS1
Column: elife-100197-fig5-data1.xlsx-T21vsD21_Ctrl-geneSymbol

Genes (445): TCP1 KLHL8 LETMD1 ZNF518A SDR42E1 SCAF1 CAPN12 ROBO3 RNFT1 ZFAT ABHD17B SV2B KRIT1 TMEM175 CDPF1 NBPF14 DRC8 ZNF257 FAM24B USP14 BCS1L DUSP18 ZNF468 BTD ST7L CTSC NFKBIZ GBA1 GPR160 ZSCAN32 ZNF292 FIGNL1 RPE SEC13 DCTN1 NDE1 NAB1 WASHC2A ENOSF1 EIF2S3 OXR1 LRRC27 MRPL48 ATF7IP2 MLH1 FAM13A RNF167 GOLGA3 EEF1D ANAPC16 TNFAIP2 PIK3IP1 PLAGL1 LRRC41 DDIAS NBPF15 CCDC171 PRUNE1 FANCA SLC25A3 NDUFA3 KANK1 KIF27 PPP1R12C SIGLEC12 LARP4 MTHFSD COPS8 NBPF8 VPS36 CHTF8 ALDH8A1 ATP11A MAP3K10 ABCA5 MAGI1 PPP1R13L SLC35D4 NEK3 ROGDI PPRC1 PABIR3 SCML2 MFAP3 LSS GBF1 CPNE1 CD44 MPV17 MBNL1 LPAR5 KCNAB2 ZNF793 ICAM3 ZCCHC7 ERICH1 DNAJC24 PARP12 DGKQ MCM8 UPF3A EFCAB13 TINF2 FKBP7 ARF1 CD81 FAHD2A MAPK6 PCED1B NRG2 CDK5RAP1 RASA4B SRSF4 CCDC15 CLMB SPG7 AAMDC LTAP1 GNB1 SMURF2 LRRC59 CLNK HAGH P2RX4 ZNF880 NAT1 ZNF778 FCMR SCAMP5 NCALD TPM4 MTERF4 ZBTB25 TRMT2B IFI27L1 NBPF9 WDR45 ZMYM5 CCR6 HFE RPL41 CLDND1 ARHGEF7 USP54 ABCD4 BTN3A2 NMNAT3 FER TYMP ZNF655 FANCI EIF4G1 IFI44L TRIQK DMAC2 RNF38 GARIN1A ZNF814 PCYT1A TEX264 ATP2A1 STAT6 DOCK8 ZNF773 SAXO4 PHACTR4 DEDD2 PLEKHO1 PACRGL IGF2BP3 NCOA2 PARD3 ENTPD5 ABHD2 RANGAP1 HDLBP HLA-DPA1 UBIAD1 NBPF1 SLC68A1 MARCHF2 JADE1 ATP5MJ GALK2 PATL2 UBE2D3 RHBDD1 NR4A2 CNOT2 CFAP44 ELOVL7 CS ZGRF1 MPPE1 FKRP WASHC5 ZNF484 UBXN11 GRN COL4A3 ATG7 IL12RB1 POLL AFF3 NUP62 ZNF84 DNHD1 SMIM38 AHI1 ARSD TMEM14B PCSK4 ZNF7 TACC1 TRIM66 GPAT2 AP1G1 KIF24 TTC13 B3GALNT2 BTNL9 CALCRL CPT1B ERMARD STK10 ZNF761 CCHCR1 KREMEN2 TCTN1 RAP1B MCEE TAB2 UBAP2 L3MBTL1 NLGN3 RAP1A PDPK1 IP6K2 NSRP1 GCNT1 CCT3 GATD3 GOLT1B POLR3H BNIP2 CDKL1 ZNF391 TAF15 TARDBP DGKZ PKIG WWP2 ADPRH DCUN1D4 GALNT11 RNF121 NPIPB5 ENTPD6 CDC42 CAST MRPS28 AFMID DHRSX TTC23 ZNF10 UROS ZNG1E ZNF226 DERA SYNRG DUSP16 TPGS2 WDR27 LDLR STARD3NL ARMC6 ADCY7 QARS1 DNMT1 RCC1L RNH1 CFAP119 MRPL55 DERL2 DDX42 TSLIG1 FMO5 MEIG1 DMTF1 TPRA1 MAX EMSY ZNF266 DPH7 TRAPPC13 TSC22D2 KXD1 NRN1 SP2 DSE PHF1 KCTD7 NECAP2 AREL1 IL18BP PC DNAJB4 CCDC17 ZNG1F SLC25A12 DRAM2 ATP2C1 GOSR2 ANK2 NUP214 SRCAP FOXN2 NDUFB2 SEPTIN2 MCOLN2 YPEL5 TEX9 ITSN1 ELMO3 ZNF527 ZNG1B TRABD RPS19 ACADM ST6GAL1 HSH2D SNX8 ZNF254 SLC38A1 GRIPAP1 FGF11 TTC21A ZNF195 ANKRD65 CD22 ABI2 TVP23C TMEM106A SFI1 EBPL CEP250 CEACAM21 RARA U2AF1L4 EIF2D POGLUT1 NFE2L2 SP140 TRIM27 NUDT13 RETREG2 MAP3K7CL ZNF517 P2RX5 ARMC10 GATAD2A LAMA3 GON4L ZNF383 LGALS8 SEC61A2 TRAPPC2L TRAPPC12 TXNRD1 CCDC150 CARMIL3 IFT88 ARHGEF9 DYNLL1 GAPVD1 RPS6KL1 GINS1 WASF1 RPS16 FLYWCH1 NOC2L HMSD ZNF438 IRF3 SLC24A1 IMMP1L FAM193B MECP2 ST7 PIP5K1B TRPM2 PISD RANBP3 SLC2A8 DBT PRDM8 FGGY CD70 YAF2 NOD1 KIF2C ATP5MK PLEKHA4 TOP3A ADD1 PYGM TVP23C-CDRT4 ASH1L SPIDR LRRC23 ZNF615 ALG8 TDP1 PHC1 STK17B NTAQ1 GMFG COA1 TTF2 PSME3IP1 SETD2 AGAP4 RTN3 DMKN PRSS27 ZNF410 PALS2 NT5C3A RBM6 OCSTAMP PEX2 CCDC191 MROH8 TBC1D5 C1QTNF6 DTYMK MIOS C9orf78 PKIA FAM156A PGAP2 ZC3H11A ZNF79 ARAP2 ZNF563
Column: elife-100197-fig5-data1.xlsx-T21vsD21_IFN-GeneID

Genes (442): PRSS27 ZNF563 BTD ABHD2 TMEM106A CCDC191 IFT88 MAPK6 ARHGEF9 TSC22D2 HLA-DPA1 USP14 CCDC171 CFAP44 PLAGL1 B3GALNT2 NSRP1 SETD2 ZFAT MLH1 NT5C3A FAM24B SNX8 ST7L CEP250 SCAF1 ENTPD5 SFI1 FKBP7 ABCA5 ZNF655 CD70 DMTF1 PPP1R12C PCYT1A FAM193B COPS8 RPS19 FOXN2 DMAC2 LRRC41 DSE MCEE ZNF517 IFI44L EIF2S3 CPNE1 TCTN1 AFF3 BCS1L EBPL SCAMP5 NMNAT3 TXNRD1 UBAP2 KCNAB2 DMKN STAT6 SV2B ZNF226 DYNLL1 ALG8 DTYMK ZMYM5 CNOT2 ZNF778 CEACAM21 ZNF814 GPR160 PGAP2 CDC42 SPIDR EIF2D ANAPC16 COL4A3 U2AF1L4 SLC68A1 PACRGL PCED1B TSLIG1 ZNF527 HMSD TRMT2B NDUFB2 KRIT1 STK17B EEF1D ZNF292 MRPS28 SLC24A1 RAP1A DGKZ SLC25A3 TINF2 CAST DCTN1 LGALS8 TRAPPC2L POLR3H CDPF1 GCNT1 ZNF761 TTC13 ZNF266 ZNF468 RPS6KL1 TTF2 FGF11 FAM13A POLL ROBO3 NRN1 IFI27L1 FER GOLT1B POGLUT1 BTNL9 CALCRL KIF2C PISD ERMARD NUDT13 C9orf78 FIGNL1 TDP1 ANKRD65 DERA EIF4G1 PHACTR4 MFAP3 LETMD1 UROS LPAR5 IL18BP ASH1L ZNG1E SAXO4 NOD1 ZSCAN32 ATG7 KIF27 CS ZNF383 SIGLEC12 NOC2L WASHC2A NCALD FAHD2A GOSR2 SMURF2 SYNRG WASF1 AFMID TARDBP IRF3 RHBDD1 LRRC23 PPRC1 NEK3 NFE2L2 RANBP3 STK10 SP2 NDE1 CAPN12 RETREG2 AHI1 DPH7 P2RX5 DNAJC24 KIF24 ANK2 CLNK RANGAP1 TVP23C-CDRT4 NBPF9 DBT NBPF15 ATP5MJ PIP5K1B CCDC150 TBC1D5 FMO5 ST6GAL1 OCSTAMP ERICH1 TMEM175 DRC8 DUSP18 KLHL8 KXD1 CFAP119 ZNF254 PHC1 MRPL48 GALK2 MATR3 AP1G1 AREL1 ATF7IP2 NAB1 RNF167 RAP1B UPF3A GRIPAP1 ZNG1B ZNF391 SMIM38 DOCK8 GAPVD1 YAF2 CDK5RAP1 MTHFSD MCM8 PEX2 P2RX4 SCML2 ACADM NBPF1 NUP214 LSS BTN3A2 PATL2 ADD1 RNF121 UBXN11 ALDH8A1 GARIN1A MEIG1 ADCY7 ICAM3 VPS36 NBPF8 ZNF7 GMFG MTERF4 MPPE1 CCHCR1 PKIG RASA4B ZNF773 FANCI LAMA3 ITSN1 TRPM2 PLEKHO1 GINS1 CD22 TPRA1 GNB1 FCMR ARAP2 FANCA MROH8 NDUFA3 DGKQ ZBTB25 AGAP4 MPV17 NFKBIZ ARMC10 TAB2 HSH2D GBA1 CCDC17 ZNF84 TTC21A ENTPD6 PABIR3 TRIM27 ZC3H11A GON4L WWP2 CTSC ZNG1F CD44 JADE1 GRN TYMP CARMIL3 DRAM2 UBIAD1 NECAP2 MAP3K7CL L3MBTL1 OXR1 ZGRF1 FKRP PLEKHA4 GATD3 RPL41 ZNF518A HDLBP DDX42 RPE PARD3 ARMC6 KCTD7 RCC1L USP54 DERL2 ELMO3 NAT1 IL12RB1 DEDD2 DNMT1 ATP11A CCR6 DNHD1 PDPK1 FLYWCH1 SLC38A1 WDR27 IMMP1L ST7 GOLGA3 ROGDI PYGM MIOS ZNF793 TRIQK RTN3 SPG7 CHTF8 TRIM66 ABI2 SLC35D4 RNH1 TEX9 ELOVL7 ZNF438 ZNF10 TOP3A LARP4 ATP2A1 NTAQ1 ENOSF1 TTC23 IP6K2 HFE BNIP2 MCOLN2 SLC25A12 KREMEN2 WASHC5 DDIAS PRDM8 EFCAB13 EMSY FAM156A ZNF880 TACC1 GALNT11 CLDND1 PPP1R13L SLC2A8 SRSF4 ATP2C1 TNFAIP2 ZNF410 C1QTNF6 UBE2D3 LRRC27 PC RARA GBF1 ATP5MK LRRC59 AAMDC PARP12 ZNF484 ZNF257 MRPL55 WDR45 TRABD ARSD MAX SEC61A2 LTAP1 TRAPPC12 FGGY ZNF615 CLMB TMEM14B LDLR CD81 SEC13 DNAJB4 TPGS2 ABCD4 PKIA TAF15 TRAPPC13 STARD3NL CPT1B NCOA2 COA1 TEX264 RBM6 NBPF14 PHF1 GPAT2 ABHD17B RNF38 CCDC15 HAGH DUSP16 ADPRH PSME3IP1 MAGI1 ARF1 NPIPB5 NRG2 NUP62 SP140 ZNF195 DHRSX PIK3IP1 ZNF79 MECP2 RPS16 MBNL1 SRCAP YPEL5 CCT3 ZCCHC7 GATAD2A KANK1 PCSK4 SDR42E1 TVP23C ARHGEF7 MAP3K10 NLGN3 CDKL1 TCP1 TPM4 IGF2BP3 DCUN1D4 PRUNE1 NR4A2 RNFT1
Column: elife-100197-fig5-data1.xlsx-T21vsD21_IFN-geneSymbol

Genes (461): ASCC2 DMAC2 PARVB MTX2 NSD2 DHRSX IQSEC1 MAN2C1 CAPN12 ZNF880 LGMN TRIQK INTS3 NBPF8 TTI1 ARHGAP12 ZNF468 PDE7A WDR74 SPAG4 DICER1 TMCC1 HPCAL4 ANXA2 E2F6 ZNF254 SETD2 TTC38 SPG11 SPECC1 NRG2 PLEKHG7 PPIA MTRF1 ATP5MK MRPL43 WAS RNF185 UBA7 AFMID CDK10 DUSP18 RHBDD1 NOD1 TRPT1 SEC13 ZBTB25 C1QTNF6 PRELID1 TBXAS1 ZNF410 CPT1B FANCI DUSP16 CCNL2 RTRAF SMC4 MAX ZNF708 SLC35E1 PXN NCOA7 STEAP3 CD320 CEP57L1 ENTPD5 SEPTIN2 MLH1 MTIF2 SEC61A2 RSPH1 NCALD ERP44 ICAM3 ZNF239 NUP62CL PFN4 LIN7B CAMKK2 ACADM TTLL4 GRIPAP1 IL15RA FNBP1 LOC728743 DNAJB14 RPS16 ARFGAP2 CIRBP ARIH2 OCSTAMP METTL15 KLHDC1 DSE COA1 CANX ADARB1 QTMAN TRPM2 OXR1 XPO1 TEX9 POLR2A TFDP2 MAP3K7CL COPZ2 SPATA18 EZH2 ARL1 AHI1 NAB1 SIGLEC6 LRRFIP1 EFCAB13 HDGFL3 ELMOD3 ELK4 DNAJC7 DNHD1 CLMB DDX55 UBE2D4 CFAP251 TPGS2 HNRNPU ZBP1 CEP250 AMOTL1 WASF1 CEBPZOS TMEM217 TBCE AGBL2 DTX2 TMEM220 RMDN1 WDSUB1 SMIM38 UROS C9orf78 ANKAR RWDD3 RIDA RNF216 TSG101 HUWE1 ZBTB49 GALK2 LDHA PTPN2 IKBKG SUOX ELOC IRF5 SP140 RPL41 METTL3 FCER1G MUC4 DGKZ ST7L PUS7L TBC1D5 MVB12A TMEM234 NOSIP NDUFS2 SLC41A2 PKIB LMO2 CLEC17A ZBTB1 CD70 IRAK4 METTL8 ZNG1C PHF11 COX7C ATP7A ASXL1 NRN1 RNASEH2B GOLT1B ARID3B CCHCR1 CACNB4 LRRC37A FAM227B IL15 SMARCA2 N4BP2L1 TRAPPC2L ZNF721 RWDD4 SLC23A1 EPHB6 PPP6R3 ZNF79 HDAC2 IKZF3 DHRS4L2 STAT6 SLC12A9 THEM4 ATG7 LRP4 ZNF707 GATD3 ELOVL7 FLNB STOML1 LRRC41 C1S ELP2 NBPF19 CNOT8 ANKDD1A CRIP3 LCA5L PLAGL1 DENND10 UBE2Q2 TSNAXIP1 RAPGEFL1 SLC68A1 CAST ASMT TSLIG1 RREB1 TSPAN14 C16orf46 SSH3 CDPF1 TMEM106C FGF11 AIDA FUS IKZF4 ADD3 PRDM2 AGAP4 ATG13 IFI44L FER ZSCAN20 HIVEP1 DPM1 LMLN SCAMP5 TSC22D4 ABCA9 MCOLN2 FHL2 AXIN2 CTC1 EML2 PISD CDR2 ERICH1 RPP38 DGKQ ZNF568 POLM DBT GOSR2 BCS1L LTBP1 PFKP POLL ATP4A MAP2K3 ATP11A CCDC24 BFAR NPIPA9 SIN3A HIVEP3 CLNK FAM194C TPRA1 CPNE1 CEACAM21 SPATA20 KCTD20 ADCY3 TMEM161A PDE6B RARA TNFRSF4 CD53 LPAR5 GLS2 UBIAD1 DRAM2 TLR10 PACRGL HPS5 AUP1 BSG SETD9 DYRK1A INTS7 MFSD8 PHACTR4 SLC37A4 DERL1 PLD3 PTK2 OSTC PABPC1L HELZ2 STK33 PIK3IP1 CSPP1 ERMAP LARP4 CCDC150 PSME3IP1 BPHL ZDHHC24 TKFC GLB1 DGKA ARHGEF9 ST6GAL1 ATM GBA1 PIGG ABCB8 ZNF561 COL4A3 BORA TRAPPC12 MBNL1 DPEP2 IL12RB1 SLC12A8 DPCD RAB8B LRRC8D EXOC2 MEIG1 DHX30 NEK3 RANGAP1 ZNF266 TMEM230 ZFAND6 WASHC2A C3orf18 LCMT1 PPARA ZEB1 NDUFB1 LRRC40 ADCY7 HNF4G PPHLN1 NME8 EIF3H ABCC5 MAGI3 GALNT7 TRNT1 CLEC4G PARP15 RPL22 CFAP119 SS18 TMEM41A GRN RABGAP1L TRABD MTHFD1 LTBP3 XRRA1 TNFSF13 FIRRM MLKL CAPN11 ANKRD36 AGPAT5 TTC23 DDX42 DOCK8 NTAQ1 PABIR3 LY6E ARHGEF1 MAK PKIG ERMARD ZNF766 FAM24B KLRG1 CERS2 ATP5MJ CLHC1 NID1 IMPACT SKA3 TNXB GGA1 SEPTIN7 MYO5A CCT8 CFAP54 NEMF SPTBN4 NRF1 ELMO1 MYL12A C6orf52 ILF2 COA8 CDC42 HMSD CD44 ZNF133 EMP3 PTPRO ACP5 BAIAP2 CCDC18 GUSB ZNF615 TMEM116 FAM120AOS YIF1A MTERF4 EIF4G1 FSD2 SLFN12 DESI1 GPHRA NPM2 ARL6 PDXK LGALS8 STAT2 IFI27L1 QARS1 FRMPD2 ZNF346 HSD17B6 UBE2D2 KANTR STARD3NL DNAJC19 POLD1 TMEM214 ANKRD36B DCTN1 AFF3 FANCA PHF20 PCSK4 GSDMB TTC31 UBAP2 ICAM2
Column: elife-100197-fig5-data1.xlsx-T21vsD21_CA-GeneID

Genes (459): CD44 LRRC41 RARA ARHGEF9 EPHB6 WASF1 INTS3 MAGI3 IKZF3 COPZ2 SEC61A2 NBPF8 MUC4 AGPAT5 SPAG4 NEK3 MFSD8 CAMKK2 ACP5 AFF3 DHX30 STAT6 GOSR2 PARVB TLR10 BSG PTK2 TMEM217 COA8 ARL6 IRF5 LRRFIP1 ELOVL7 TRABD GALK2 LRRC37A NDUFS2 HIVEP1 SLC12A9 CRIP3 DBT CANX FHL2 LDHA TTC31 SMC4 EFCAB13 NID1 TMEM116 DERL1 SPG11 ADD3 SLC41A2 PTPRO GALNT7 RAPGEFL1 ZNF721 TEX9 ZNF615 PTPN2 GOLT1B POLL ARIH2 OSTC DGKA ATP5MJ NDUFB1 KCTD20 PDE7A YIF1A PRELID1 FLNB LGMN SLC37A4 CCDC150 FAM24B RAB8B ATG7 TMEM161A ABCB8 CLHC1 IL15RA RNF216 CLEC4G NPM2 PRDM2 NOSIP UROS FCER1G DICER1 GUSB CAST THEM4 SUOX ZBP1 MAP3K7CL SLC12A8 FANCI NPIPA9 ZNF254 ZBTB25 LIN7B SCAMP5 CEBPZOS COA1 EIF3H FAM120AOS ZNF346 BPHL RHBDD1 PLAGL1 RABGAP1L MLKL RPP38 CLNK DRAM2 HNRNPU MBNL1 TTC23 UBAP2 ICAM3 CACNB4 ABCA9 CAPN11 TSLIG1 TRIQK LRRC8D GRN TRPM2 HPCAL4 ELMO1 DPM1 RREB1 NRG2 DENND10 METTL8 BFAR LCA5L NTAQ1 METTL3 HDAC2 HIVEP3 IL15 CLEC17A PDE6B PPIA ASMT MYO5A PPHLN1 TPGS2 RPS16 METTL15 PHF11 MTIF2 POLR2A SLFN12 ADARB1 ARHGAP12 MTX2 CPNE1 ASXL1 KANTR PPARA TKFC RMDN1 INTS7 PUS7L TBCE SLC68A1 SSH3 PIK3IP1 ANXA2 TSG101 ZBTB49 LRRC40 PXN PSME3IP1 KLRG1 ELOC SIN3A AGBL2 SPATA20 HNF4G ARID3B PKIB ERICH1 CDK10 CLMB GBA1 PACRGL ABCC5 HUWE1 FAM194C MTRF1 TMEM41A ZNF468 OXR1 ANKRD36 PABIR3 CDC42 ZNF568 PFN4 ZFAND6 RIDA ATP5MK XPO1 NRF1 MCOLN2 TPRA1 CD70 EML2 PIGG ZNF707 FRMPD2 GLB1 EMP3 ELP2 HDGFL3 BORA ST7L MAK RGS5 RWDD3 RTRAF CCNL2 HMSD ELK4 ZNF766 ZNF266 CCHCR1 ARL1 ANKDD1A SPTBN4 CFAP119 TTI1 HPS5 DOCK8 E2F6 POLD1 CEP250 IRAK4 DNAJC19 KLHDC1 PARP15 WDR74 AMOTL1 RNF185 CAPN12 ASCC2 NOD1 SETD2 CD53 ADCY7 STAT2 PHACTR4 LRP4 SEC13 CPT1B ATP4A TMEM230 RNASEH2B TBXAS1 ZNF561 TTLL4 NUP62CL ADCY3 LCMT1 SPECC1 UBE2D4 NEMF IKBKG WAS NCOA7 MTHFD1 DESI1 DPCD RANGAP1 RPL41 LMO2 MRPL43 TRNT1 C1S CEP57L1 ZNF133 IKZF4 IMPACT ATP11A GLS2 COL4A3 CNOT8 DDX42 ERMARD CERS2 TNXB FNBP1 TSNAXIP1 NRN1 C3orf18 TNFSF13 DNAJC7 DYRK1A QTMAN TMEM106C POLM C1QTNF6 CD320 DNHD1 ATP7A MLH1 SKA3 ZNF880 FANCA TNFRSF4 PHF20 SETD9 CEACAM21 PLEKHG7 PISD SLC23A1 TTC38 C6orf52 OCSTAMP XRRA1 AIDA ANKAR MAP2K3 IQSEC1 TMEM234 RPL22 FER STARD3NL WDSUB1 ZEB1 LMLN CCDC24 MAX SLC35E1 SMIM38 UBE2D2 ST6GAL1 LPAR5 ATM PCSK4 MATR3 MAN2C1 ARHGEF1 ZBTB1 CCT8 ACADM HELZ2 STK33 DUSP18 DGKQ ZSCAN20 LY6E PPP6R3 PKIG TSPAN14 STEAP3 AFMID SMARCA2 SIGLEC6 IL12RB1 DSE DHRSX UBA7 CDR2 DUSP16 GRIPAP1 EZH2 ZNF79 SS18 LARP4 NBPF19 CFAP54 ILF2 WASHC2A FGF11 FSD2 NAB1 ELMOD3 PLD3 CTC1 ZNF410 CDPF1 DTX2 BCS1L STOML1 SPATA18 N4BP2L1 CSPP1 ARFGAP2 EXOC2 ATG13 TMEM214 NME8 UBE2Q2 C9orf78 LTBP1 BORCS8-MEF2B BAIAP2 EIF4G1 PABPC1L ERP44 IFI44L MVB12A LGALS8 ANKRD36B DDX55 DPEP2 TBC1D5 DCTN1 FUS UBIAD1 RWDD4 FIRRM TRAPPC2L ICAM2 RSPH1 TSC22D4 COX7C GGA1 CIRBP CFAP251 DNAJB14 PDXK MYL12A FAM227B AUP1 AGAP4 ZNF708 ZDHHC24 MEIG1 HSD17B6 NCALD GSDMB DMAC2 DHRS4L2 TFDP2 TRPT1 NSD2 PFKP ENTPD5 AHI1 LTBP3 C16orf46 DGKZ TMEM220 ZNF239 AXIN2 SP140 TRAPPC12 TMCC1 MTERF4 CCDC18 GATD3 GPHRA ERMAP IFI27L1
Column: elife-100197-fig5-data1.xlsx-T21vsD21_CA-geneSymbol

Genes (482): NEK3 SGCE ZNF133 RABGGTB DTNB NEDD9 TBC1D5 NDUFAF6 NCALD SLC12A8 GUSB MRPS35 NBPF26 CLDND1 MYO5A ELMOD3 CRACR2B CEACAM21 NUP214 MBP ARPC2 CCHCR1 PTPN6 CDPF1 SMC2 ATXN2L IL1RAP RHBDD3 PSMB7 LRRC8B PTPRF STRBP RANGAP1 RDH11 MINDY1 ZNF880 RBPJ PMM1 XIAP MTX2 U2AF1 GPR157 RAP1A GALK2 RNASEH2B FIGNL1 ENTPD5 PCNX1 CD44 AFMID SNRPA1 DGKA KIF27 DHRS4L2 SMTN COA1 DCHS1 TMEM79 SNAP47 RFFL ESCO1 SNX17 SIMC1 PSPH ANGEL1 ACP5 MCOLN2 WASHC2A USP48 PFDN5 BIN1 RPS6KL1 DUSP18 CHTF8 ILKAP GPHN VMP1 LPAR5 MASTL SP140 ZNF615 SEC24B MBNL1 U2AF2 RAD9B INTS3 CC2D2A GTF3C3 TRPM2 DECR1 FKTN MYBL1 KLHL28 N4BP2L2 ARIH2 CERS4 CHD9 MTRF1 DSE FGF11 CLEC4C ELOVL5 ANKRD36 ZHX3 HIVEP1 DDX42 PPP2R5C PBRM1 YARS1 EEF1D P4HTM CFAP54 AGAP4 POLL ANAPC16 ITPRID2 OMA1 EBPL METTL6 ATP5MK SPIN1 MSTO1 SS18 RCSD1 EXOC2 SYT5 ALKBH6 NBPF15 CUL1 LARP4 SPOP SPTBN4 PGAP2 MOK LOC102724594 LOC102723996 BCL2L2 TROAP BCS1L FAM156A TRIM36 SH3YL1 ZNF329 RNF216 TRNAU1AP SP2 LRRFIP1 HDX MRPS25 MEF2C DRC10 TXNL1 SEPTIN7 THAP6 ZEB1 GLDC ATM ICAM3 RACGAP1 UBIAD1 ARL17B RWDD3 PFN4 FAM228B C1orf159 NAGS RCCD1 UPP1 KCNN1 COA8 TBL1XR1 RIDA SLC9A5 PSME3 TRABD TMBIM4 MEIG1 MIGA1 NOC4L FTO NPL MPHOSPH6 ADAM15 ZNF283 CPNE1 EARS2 KCNAB2 PABPC1L PLD3 TASOR2 CEP57L1 THEM4 TRMT2B PALS2 CFAP91 PKIG REXO2 CCZ1B DDX3X ZNF331 STAU1 SERGEF NRF1 PPP1R8 DCTN1 GNG2 PWWP3A PI4KB C9orf78 TTLL3 MFAP3 IQCH NQO2 NUP62 PHKG1 FLOT2 ACTMAP UROS ADHFE1 CYBC1 NME4 RABL2A BRD10 MAPKAPK5 SMC4 MATK OPA1 FAM186B SQSTM1 GPALPP1 FBL PABIR3 PRKAR1A GRN TSGA10 FAM194C ZNF711 TRIM41 ZNF561 SEPTIN2 MAPK6 ZMYND12 FAM227B POLD1 PPP6R3 IRAK3 PLEKHM1 IMMP1L POLM PUM2 DGKZ ZNF418 ANXA4 PFKM LGALS8 DDX39A TRPT1 MAX ALG13 WSB1 RPS15 ARMH1 NPIPB5 SLC37A3 ZNF266 C12orf42 SLC2A9 CBARP TARBP2 KREMEN2 TATDN1 CAST SDHA TPTE2 CEP85L KCTD20 GBA1 MAP2K3 TNFSF13 PRKAB2 UBP1 ABL2 CAPS2 C1QTNF6 ICOSLG PLAGL1 TMEM218 ST7L TMEM39B PRUNE1 CHIT1 GIPC1 DOK1 SH3BP5L IMPDH1 ZBP1 CNOT2 CARMIL3 RGS3 SLC50A1 ARL6IP6 POLB WASHC5 ABCD4 XRRA1 SMUG1 SH3GLB1 CHMP4A RUNX3 DOCK8 ZNF528 ITGA10 SEMA4A CAB39L TEP1 DMAC2 KCNC4 CLVS1 ST3GAL5 KLHDC1 VPS29 KLHL7 NEMF CERS2 PACRGL SMIM38 IRAG2 CENPL DECR2 INO80C COMTD1 CCND3 EFCAB6 ADAMTS13 ZNF783 GATAD2A TSLIG1 ZNF841 CDR2 CEP192 ZNF468 TNRC6A SND1 ERCC1 LGMN ZNF346 LRRC75B C6orf52 TEPSIN INTS6 INVS SCAMP5 ZFX IFI44L TTF2 CCDC78 IFNAR2 CPT1B LOC400499 SCMH1 CSPP1 RAP1B NT5C2 INO80E CENPI DPAGT1 DBT MRPL3 RAD54B SAXO4 SLC16A6 UQCC1 TCTN1 EXO5 PGAP3 CDK14 GATD1 NSUN5 ECI1 MTERF4 STAU2 RPAIN RGS12 STAT2 ACAP2 SLC16A11 IKBKB ATP11A MAP4K1 NIBAN3 TNFAIP2 TGFBR2 DDX10 BLCAP PSME2 KRABD5 MAP3K7CL SLC10A3 ZNF585A ERICH1 DLST TMCC1 ZNF736 TMEM267 RBM23 CCDC183 SV2B PTPN2 RPLP0 TCEA2 HNRNPR ACADM RUBCN EIF3E RAPGEFL1 IL18RAP DPM1 SIRT1 LTBP4 ASAH2B KLRG1 TPGS2 PCYT1A PSME3IP1 DRAM2 POMT1 EZH2 TMEM14B USP54 GRIPAP1 SPATA6L ZYX NAAA ZNF548 SMCO2 AHSA1 SLC68A1 PRICKLE1 HARS2 HMSD GTF2H2 NOD1 NPLOC4 FANCA RAPGEF1 KCNN4 FAM24B DUSP16 TNXB TYK2 IFTAP TMC6 ARHGEF1 DEGS2 ZNF707 SLC25A45 ERMARD RBM8A DNAJB4 NR1H3 MROH8 EPB41L2 FNBP1 CEL ZNF195 RHPN1 HDAC10 EPS15 KANTR OXR1 XNDC1N DHODH COP1 UNC119 ST6GAL1 ELMO3 NPRL2 DNHD1 SORBS1 MDM4 LSR CDC42
Column: elife-100197-fig5-data1.xlsx-T21vsD21_CA_IFN-GeneID

Genes (477): KCNAB2 ZNF528 SPIN1 MRPS25 ATXN2L ZNF548 ARPC2 FTO ARL6IP6 VMP1 CDC42 MAPK6 PACRGL FANCA MIGA1 SQSTM1 KLHL28 DGKZ TRMT2B MATK ABCD4 IFTAP PRKAR1A TARBP2 DMAC2 ICOSLG PPP1R8 TBC1D5 ST6GAL1 RHPN1 DRC10 KCNC4 IRAG2 ELMOD3 LTBP4 STRBP FIGNL1 CCDC183 TCEA2 EIF3E INTS3 SLC10A3 ERMARD SLC12A8 RABGGTB ZFX GNG2 PMM1 SP140 COMTD1 DPAGT1 NPL DTNB THEM4 FKTN ACAP2 CDK14 COA1 TCTN1 POLM HDX ECI1 DNHD1 CDPF1 FLOT2 MSTO1 CHIT1 GLDC LSR IKBKB PSME2 DEGS2 U2AF1 RGS3 EARS2 TMEM39B ZEB1 SLC16A6 NT5C2 CUL1 RAPGEFL1 BCL2L2 DECR2 C9orf78 MBP THAP6 ITGA10 POLD1 PCNX1 DRAM2 DDX3X TBL1XR1 UNC119 GTF3C3 GPALPP1 RAD54B ARL17B TSGA10 PSMB7 TRABD DPM1 RPAIN NCALD MBNL1 DSE ZNF329 IRAK3 FGF11 TMC6 SIMC1 NRF1 MTRF1 ZNF266 LARP4 IL18RAP DDX10 PFDN5 FNBP1 FBL RFFL TMBIM4 CFAP91 LRRC75B MEIG1 PBRM1 TATDN1 SH3YL1 DCTN1 SLC16A11 RACGAP1 STAT2 P4HTM PGAP3 KLHL7 CFAP54 PTPN6 TEPSIN FAM227B TSLIG1 C6orf52 C1QTNF6 ZNF615 DBT RAP1B STAU2 KRABD5 NME4 ANAPC16 CNOT2 ESCO1 RPS15 FAM228B YARS1 CCDC78 SORBS1 KLHDC1 SMTN MPHOSPH6 ICAM3 PGAP2 SS18 ACP5 IMPDH1 AFMID EPS15 VPS29 CPT1B CDR2 ERCC1 TTF2 SLC50A1 ALKBH6 DCHS1 SMCO2 INO80E ZNF331 RCCD1 TASOR2 GRN NEDD9 TNFSF13 PLAGL1 DGKA DLST ASAH2B MATR3 HIVEP1 CLDND1 TGFBR2 CENPI SNX17 ZNF841 NR1H3 SV2B IFNAR2 MOK SH3GLB1 NUP214 ZNF880 TNRC6A CBARP NPRL2 RIDA DNAJB4 UBIAD1 KANTR DECR1 EXOC2 EPB41L2 XIAP ANGEL1 SYT5 PTPN2 KCNN1 ERICH1 GPHN ILKAP ADAM15 LPAR5 ALG13 SAXO4 RDH11 MEF2C PSPH OXR1 SMC2 ZNF783 SP2 KCTD20 INVS GATD1 GALK2 PI4KB MAP4K1 GPR157 SMIM38 N4BP2L2 DOK1 CCND3 SGCE ZNF133 PSME3 ZHX3 ARMH1 DUSP18 CEL SPATA6L TMEM218 ENTPD5 ZNF561 PRICKLE1 TTLL3 CSPP1 CCHCR1 PSME3IP1 ACADM MRPS35 XRRA1 RANGAP1 RUNX3 PLD3 ZBP1 ARHGEF1 RBM23 GBA1 CEACAM21 GUSB ITPRID2 DDX39A BLCAP TROAP NEK3 IQCH BCS1L SLC25A45 STAU1 MINDY1 KIF27 METTL6 KREMEN2 HARS2 EBPL TRPT1 TMEM79 BIN1 EFCAB6 PTPRF CLEC4C POMT1 CPNE1 ELOVL5 NIBAN3 INTS6 NBPF26 RNF216 TEP1 ANKRD36 TNXB MYO5A ZNF195 NPLOC4 ZNF418 ZNF711 SLC37A3 TRPM2 LGALS8 ARIH2 HMSD SMUG1 CEP85L NOD1 PABIR3 UROS COP1 CEP192 ABL2 OPA1 POLL CHTF8 MASTL SCAMP5 UQCC1 ELMO3 TRNAU1AP SPOP BRD10 LOC102724594 PUM2 MDM4 SPTBN4 FAM156A TPGS2 NPIPB5 LGMN RPS6KL1 CLVS1 CAST MCOLN2 ZNF468 IFI44L OMA1 SNRPA1 CERS2 USP48 ZNF283 WASHC2A MRPL3 POLB PPP6R3 NUP62 CC2D2A GIPC1 MAP2K3 DDX42 SIRT1 ATP5MK INO80C CD44 SND1 ZNF707 TXNL1 UPP1 ANXA4 AHSA1 LRRC8B ATM WASHC5 SH3BP5L SLC68A1 CRACR2B CARMIL3 SEMA4A ACTMAP RAP1A PRKAB2 MYBL1 SEC24B MTX2 IL1RAP NQO2 CENPL UBP1 PPP2R5C NEMF KCNN4 ST7L EZH2 PCYT1A ARMCX5-GPRASP2 PFKM SLC9A5 MROH8 USP54 ZNF736 RBM8A SMC4 DOCK8 RHBDD3 ZMYND12 TMEM14B SCMH1 PLEKHM1 TRIM41 GTF2H2 CAB39L COA8 CYBC1 CERS4 RABL2A RWDD3 MAP3K7CL FAM24B RAD9B LRRFIP1 ZYX NOC4L CHD9 TRIM36 CEP57L1 RCSD1 SNAP47 C12orf42 TMEM267 RGS12 EEF1D TMCC1 IMMP1L NSUN5 TPTE2 MAX REXO2 FAM186B NBPF15 RNASEH2B TYK2 C1orf159 FAM194C ATP11A CAPS2 AGAP4 MTERF4 MFAP3 ADAMTS13 ZNF585A U2AF2 PABPC1L EXO5 NDUFAF6 DHODH SERGEF CHMP4A PKIG HDAC10 ADHFE1 GATAD2A SDHA HNRNPR CCZ1B NAGS RAPGEF1 DHRS4L2 SLC2A9 WSB1 GRIPAP1 DUSP16 PHKG1 RBPJ KLRG1 MAPKAPK5 ST3GAL5 ZNF346 NAAA RPLP0 PRUNE1 RUBCN PFN4 TNFAIP2
Column: elife-100197-fig5-data1.xlsx-T21vsD21_CA_IFN-geneSymbol

Genes (210): SRSF4 ANKRD65 CORO7 KCTD21 TBC1D5 RDH11 GALK2 ZNF346 CACNB1 CBS AGAP4 MAP3K7CL RREB1 C8orf89 SV2B KLHDC4 IMMP1L PLD3 ZNF214 TBC1D32 PDXK IRAK4 GCSAM TINF2 PHYHD1 RANBP3 ZNF185 MTHFSD CDKN3 PEX2 RWDD1 EEF1D PARD3 ZEB1 ZNF226 MTMR2 FBXL5 POLR3H NT5C2 NIPSNAP3B TLE4 ATF7IP2 PTTG1IP STIMATE-MUSTN1 TOX2 OGFOD3 CEP57L1 ZNF195 ZNF136 TSNARE1 ELK4 C1orf159 SPATS2 WASF1 WARS1 FER ICAM5 PGAP2 IFI27 OXA1L SEC61A2 GTF2H1 MDM2 ZBTB1 ANKRD46 MCEE FKRP STARD3NL RAD52 ZNF292 RPS6KA3 SPAG6 FANCI SEC22A DTX2 NSRP1 MEF2C RPL41 CR1 SLC16A14 TTC13 STX16 ARPC4-TTLL3 COL19A1 WBP1 SLC25A12 CCDC90B LYRM9 PPP1R12B CTSC TCTN1 NFATC3 CATSPER2 ICAM2 MARCHF7 SPIDR MICOS10 KIAA1191 PCSK4 CS KANTR CLEC17A TSC22D2 PDE6B DPH7 NR4A2 AFF3 STK33 DSE RNF121 MS4A15 TDP1 NUP214 SMN1 TRPT1 MAGI1 PCNP SIRT1 CD72 GARNL3 CCNL1 NPRL2 ZCCHC7 HYCC2 FKBP7 ACAD8 FAM151B EXO5 NPIPB5 MEIG1 ITGA10 SERGEF ASH1L DPP8 PHACTR4 CEP63 MRNIP ATPAF2 SELENOI HNRNPH1 PLAGL1 UBIAD1 ENOX2 SMARCA2 RBM23 GPRASP3 UNC5CL RFESD TIMMDC1 VPS29 EFCAB13 MYL6 CCZ1 ACADVL AHI1 CIB2 BBS9 EWSR1 NPIPA8 ZNF17 ABCA5 CCM2 SIRT2 RPS19 ALDH8A1 UTP4 MARCHF2 SCRN3 LIPT1 RAP1A CNOT2 DNAH1 CCDC150 ZNF254 GIGYF2 TAF6 UGGT2 EZH2 GPR160 BTNL9 ATP5MJ KEL TTC23 TPK1 FLYWCH1 EIF3E TROAP HDHD5 TAOK3 KRABD4 MROH8 UBL7 DECR1 ZNF28 SLC25A19 DMKN IL18BP NFE2L2 GPATCH2 TEX264 ARPC2 CDKL3 ZNG1C RBM41 ST6GAL1 IGSF3 DECR2 PRSS16 TENM3 ABHD17B
Column: elife-100197-fig5-data1.xlsx-D21_IFNvsCtrl-GeneID

Genes (207): PDXK TSNARE1 RBM41 DECR1 CS PHACTR4 CD72 RNF121 RPL41 CCZ1 ZNF346 MTHFSD KANTR OXA1L SMN1 ATPAF2 ZNF185 MAP3K7CL CCDC150 ZCCHC7 ZNF17 ZNF254 NUP214 CDKL3 PCSK4 GPR160 ZNF195 ZNF136 MEIG1 PTTG1IP ATF7IP2 PRSS16 CIB2 DECR2 TSC22D2 ARPC2 MAGI1 RREB1 ZNF226 IRAK4 MEF2C EZH2 DTX2 AHI1 STARD3NL BBS9 PCNP FLYWCH1 TRPT1 POLR3H OGFOD3 BTNL9 UBL7 SEC61A2 TPK1 CEP57L1 IFI27 SPIDR STK33 MCEE KEL FAM151B NT5C2 LIPT1 CATSPER2 TROAP GPATCH2 FKBP7 ENOX2 ANKRD46 NPIPA8 UBIAD1 IGSF3 TCTN1 RAD52 DPP8 RAP1A NPIPB5 FER GARNL3 ZNF214 PHYHD1 TINF2 ICAM5 STIMATE-MUSTN1 GIGYF2 HDHD5 ARPC4-TTLL3 ABHD17B TAOK3 C8orf89 ST6GAL1 NIPSNAP3B RWDD1 UNC5CL ZBTB1 GALK2 SPATS2 KLHDC4 PDE6B RBM23 PLD3 MRNIP ABCA5 TIMMDC1 CORO7 PLAGL1 MICOS10 NFE2L2 UGGT2 LYRM9 PEX2 EXO5 MYL6 FANCI ICAM2 ZEB1 SLC25A12 DMKN MROH8 CTSC ASH1L KIAA1191 ACAD8 AGAP4 SPAG6 SLC25A19 TAF6 WARS1 DNAH1 RPS6KA3 SLC16A14 NFATC3 ACADVL TEX264 CCDC90B EFCAB13 TLE4 DPH7 ANKRD65 ITGA10 KRABD4 WASF1 TTC23 VPS29 IL18BP PARD3 SRSF4 CDKN3 SIRT1 SEC22A ZNF292 CCM2 ELK4 MS4A15 MTMR2 CCNL1 GCSAM SMARCA2 CLEC17A RDH11 NSRP1 TBC1D5 TOX2 HYCC2 COL19A1 ATP5MJ CACNB1 TENM3 GPRASP3 WBP1 EEF1D PGAP2 CR1 SELENOI NPRL2 TBC1D32 CNOT2 TDP1 RFESD EWSR1 SERGEF CEP63 UTP4 DSE PPP1R12B KCTD21 SV2B ZNF28 GTF2H1 STX16 RANBP3 SCRN3 C1orf159 MDM2 AFF3 RPS19 SIRT2 CBS FBXL5 HNRNPH1 FKRP TTC13 ALDH8A1 EIF3E IMMP1L NR4A2
Column: elife-100197-fig5-data1.xlsx-D21_IFNvsCtrl-geneSymbol

Genes (307): KAT6B KRABD4 MAP2K5 RCC1 RBM14 PILRB LMO7 NOC4L HSF1 SLC38A12 RNF34 MRPL33 LSM14B POLL SMUG1 BTBD19 TNXB VPS36 NAP1L1 DPF3 MAP3K7CL CEP70 AURKA SLC35D4 ST7 KIAA0586 RBM23 AACS TMEM14B KIAA1217 ROBO3 NCALD ZUP1 TMOD4 IL12RB2 CD72 HFE ADIPOR2 GIGYF2 SP140 ENO1 HDGFL3 NUDT13 PPCDC GMFG DAG1 GARIN1A PGAP2 GDPD1 RASA4B COL4A3 LMBR1 DPH7 IP6K2 TRIM26 DIS3L2 CCNI HSH2D UBE2D3 ANKS3 TBCEL CDK5RAP1 DPAGT1 CENPT PODXL NUDT7 TSFM AIDA DNAH8 ABCB8 SMURF2 SPIN1 PLGLB1 TPM4 RHBDD1 MOK INTS7 ZNF334 KRIT1 ADAMTS6 SMARCA2 FAM78A METTL3 PKIB GNPTG CCDC191 SLC25A3 HLCS OCSTAMP AKAP3 CDKN1A GMPPA FUT8 DMKN PTP4A2 KLHL7 KCTD9 RPS3 PPARA WBP1 DDX10 CHL1 NT5C2 LRRC8D ZNF43 ZNF254 STAT6 MISO1 MORC2 BLTP3B NAV1 WARS1 IQCH CASP7 RSRP1 ZBTB37 MPV17 CYBC1 EMSY AP3S1 C1orf159 ZBTB25 ATF6 DEF8 LEPROTL1 CHRNB1 ARFGAP2 STK10 ZNF638 EXOG ABCD4 CCDC150 PTER SFT2D1 AKT2 EPHB6 STK33 FER CD4 DDX55 ADPGK ZFX FKBP1A TANK ATAD3A ENPP5 KIF13A SLC25A12 SUCLA2 COL4A4 LRRC40 MAP2K2 GBA1 FAHD2A TRMT2B MYO15A ZNF765 PSME2 TEX9 CS PCBP4 RNASET2 POGLUT3 CD163L1 UPK2 SMC4 ERMAP TAC3 HEPH MGST3 CAPN12 NBPF12 PEF1 SKA3 G3BP2 ZNG1C SAMM50 HMGN1 UBE2I IRGM CYP2R1 CPS1 ST6GAL1 PRPSAP2 PVR HYKK CD22 PHYKPL N4BP2L2 EXO5 TBC1D32 ELK4 JMJD8 IRF5 PPP1R12B MRNIP KPNA1 SPAG6 ZNF18 PRR13 NAB1 TRIOBP AP1S2 ZNG1E POLD1 TMEM254 MRPL55 ZNF814 TLK1 C19orf12 SEPTIN2 PCNX2 EEF1D CEP57 NDUFB2 ADAM17 ATG7 ZNF320 IPO11 IL17RC DCUN1D4 SLC38A6 DAP3 POFUT3 FBL NPIPA6 POLG POU2AF1 LRRC23 DNAJC24 FAM120B SRP19 DGLUCY NDUFAF6 CHN1 ATP6V0B APOBEC3G SPATS2 NRL ZNF7 CCDC91 CYSLTR2 GOLT1B PDP2 SLC7A6 MYL6 PPP2R5C DGKG SRSF4 CLN3 ZNF3 SAMD13 GALNT11 DTX2 CNOT2 RNF24 ATAD3C MTF2 APOL3 RCC2 CENPK MLH1 TOX2 MAK BBIP1 TET2 ARPC2 KANK2 MEF2C UBN2 ASXL1 NCSTN RIC3 PAM16 DENND1A CD44 TAOK3 CTSC CDH23 BORA ICAM3 MGST1 GALNT10 SLC24A1 CHIT1 METAP1 LRRFIP2 HERC3 ARL17B UBE2G1 ZNF226 DENND10 SCAMP5 ZNF773 XNDC1N ZNF26 MAPK6 DNAJC4 HDHD5 TASOR2 PACRGL ASAH2B CRTC2 ACP5 ANKRD46 CD160 RRP12
Column: elife-100197-fig5-data1.xlsx-T21_IFNvsCtrl-GeneID

Genes (304): BORA SMARCA2 TOX2 ATAD3A JMJD8 FAHD2A DNAJC4 ADAM17 UBN2 NUDT13 RPS3 NDUFB2 MAP3K7CL ADPGK CHL1 IL17RC FER TAC3 KPNA1 DEF8 HEPH AACS LRRFIP2 IL12RB2 SFT2D1 ZNF7 CDK5RAP1 ZNF320 STK10 CYBC1 ACP5 FBL AP3S1 LRRC23 NBPF12 COL4A3 AP1S2 DPAGT1 CD4 UBE2I PDP2 GALNT10 GMPPA NT5C2 EXOG RRP12 ZNF3 POLL CENPK WARS1 RIC3 UBE2D3 CNOT2 ADIPOR2 SUCLA2 HMGN1 DGLUCY ZNF43 NCSTN CCDC191 ZUP1 KAT6B TLK1 MRPL33 SLC24A1 SLC35D4 UPK2 SMURF2 IRF5 SPATS2 CYSLTR2 TASOR2 GDPD1 TAOK3 SPAG6 MEF2C CDH23 EXO5 APOBEC3G KRABD4 GALNT11 FAM120B NAV1 BBIP1 PACRGL RASA4B ARPC2 ASXL1 LEPROTL1 EMSY NCALD DTX2 HDHD5 BTBD19 CHRNB1 ST7 STK33 LSM14B CLN3 POLG TPM4 ZNF254 KCTD9 SKA3 DMKN CS CD160 PGAP2 ROBO3 DDX10 TBCEL IP6K2 CD22 METTL3 SLC38A6 TRMT2B AKT2 PILRB NAB1 HSF1 CHIT1 MAP2K2 SMUG1 PPP2R5C DAG1 PPARA CD44 TNXB HSH2D RHBDD1 PHYKPL AKAP3 ANKRD46 GARIN1A ENPP5 MATR3 SP140 ARL17B ERMAP NRL RCC1 SLC7A6 MGST3 C1orf159 MYO15A CCNI GOLT1B MISO1 CD163L1 PPP1R12B FUT8 PAM16 FAM78A KLHL7 HLCS PVR ST6GAL1 RSRP1 SAMD13 IPO11 KRIT1 SMC4 ARFGAP2 N4BP2L2 DDX55 WBP1 POGLUT3 SCAMP5 HYKK HDGFL3 RBM14 TANK DNAH8 TEX9 PPCDC ZNF638 GIGYF2 VPS36 PKIB CTSC LMO7 TMEM14B ZNF765 KIAA0586 CAPN12 ATP6V0B NOC4L SLC25A3 DGKG CYP2R1 DPF3 FKBP1A TMOD4 DPH7 MAK PTP4A2 ZNF334 MLH1 TMEM254 PODXL AURKA MAPK6 POLD1 POU2AF1 ATAD3C DENND1A DNAJC24 NUDT7 SRSF4 GBA1 GMFG CCDC150 MYL6 ZBTB25 NDUFAF6 SAMM50 ATG7 NAP1L1 ENO1 RNF24 SPIN1 PCBP4 RNASET2 KANK2 PTER OCSTAMP LRRC40 TBC1D32 MTF2 PRR13 ZBTB37 RCC2 GNPTG CHN1 HFE ANKS3 TRIM26 PRPSAP2 MRNIP ASAH2B MAP2K5 POFUT3 TRIOBP RBM23 HERC3 TET2 SLC38A12 METAP1 STAT6 IRGM SLC25A12 ATF6 ZNF226 DCUN1D4 MPV17 APOL3 CEP57 IQCH SRP19 ZNF18 ZNG1E CASP7 C19orf12 ZFX CRTC2 ZNF814 MGST1 ADAMTS6 CPS1 CD72 PLGLB1 COL4A4 KIAA1217 UBE2G1 ABCD4 DAP3 ABCB8 PCNX2 AIDA ZNF26 MORC2 MRPL55 ZNF773 PEF1 CENPT RNF34 MOK EPHB6 ELK4 PSME2 LMBR1 DENND10 CCDC91 CEP70 DIS3L2 TSFM KIF13A INTS7 BLTP3B G3BP2 ICAM3 CDKN1A EEF1D LRRC8D
Column: elife-100197-fig5-data1.xlsx-T21_IFNvsCtrl-geneSymbol

Paper: PMC11810109 (part 4 of 5)
